Source: Rummagene, which extracts columns of genes from supplementary tables. Genes are given as human symbols even where the study used another organism, and not in the table's order.

Genes (34): ACAP2, AGFG1, ALAS2, ALKBH4, ANKFN1, CACTIN, CBFA2T3, CCNL1, DEF8, FLI1, GLYCTK, GTPBP1, HERC4, HIKESHI, IFI30, MANBA, NFKB1, NR1D1, PCYT1A, POLI, PPTC7, PTPN1, PUF60, RAB10, SCAF4, SLC39A10, SOCS1, SPATA2L, SV2B, TONSL, UNC119, VTA1, WASL, ZER1
Column: 1471-2164-11-183-S3.XLS-First_Sheet-Unnamed_9
Caption: in response to these stimuli. We identified 790 genes that were significantly upregulated and **3**  Additional file 3Complete list of Drosophila genes commonly upregulated after both FHV infection and replicon expression. Drosophila genes that showed significant upregulation after FHV infected and replicon expression are listed in an Excel spreadsheet and include fold change, Flybase ID, CCG number, gene symbol, gene name, Gene Ontology (function, process, and compartment) terms, genetic interaction partners, and yeast and human orthologs, curated from the Flybase database http://flybase.org/  Click here for file

Paper: PMC2847973
